Gene lists read by software from the paper's tables and supplementary files (Rummagene). Names were converted to human gene symbols, whatever the organism studied; row order is not kept.

Genes (283): PTGFR, CD44, MEST, PRSS23, ECM2, IKBIP, ALDH2, EMILIN1, MYADM, SFRP1, ZFP36L2, SDC2, PTPRD, VCAN, BGN, TSPAN3, RCN1, BMP4, PIK3R1, PRELP, LTBP2, GSN, LRRN4CL, SELENOM, GPX7, PLAC9, EMP3, MECOM, ANGPTL4, FKBP9, BNC2, FKBP10, SERPINE2, NEXN, MFAP4, FGL2, RBMS1, MFAP5, COL1A2, CYBRD1, PKD1, SPARC, EPB41L2, MMP2, NID1, MMP14, MEDAG, CALU, AVIL, PHEX, MXRA8, COL5A1, TSKU, RBPJ, DSE, P4HA2, NOVA1, THY1, CAT, ADAMTS2, COL21A1, FAM3C, IL11RA, INMT, PHACTR2, AP1S2, ZNF385D, CLSTN1, FN1, ADM, SERPINF1, COL15A1, IGFBP6, SH3PXD2A, OLFML3, WFDC1, CTSF, SULF1, ITGBL1, TMEM119, FNDC1, SH3BGRL, SPON1, COL4A5, IGFBP5, CLMP, RCN2, HOPX, FIBIN, VIM, FBN2, CD81, LUM, SELENBP1, GINM1, C1R, CERCAM, SEMA3C, REEP3, PI16, ANXA1, TFPI2, REXO2, LMO4, LHFPL2, C1S, CCNI, NUPR1, AHNAK, MEIS1, RAB34, FSTL3, LTBP1, ADAMTSL3, TGFBR3, HTRA4, CCPG1, FZD1, SPARCL1, C1QTNF7, CRABP1, EFEMP2, S100B, COL6A3, RCN3, CXCL12, MGP, PPIC, VKORC1, THBS4, GXYLT2, DCLK1, OMD, MRC2, MATN4, SLC40A1, LRP1, DCN, PDLIM2, LOX, ARL6IP5, KDELR3, FBLN1, TCF21, SH3BGRL3, IGF2, MPZL1, ZBTB20, KCTD12, CDH11, GPC3, COL3A1, ADAMTSL4, FBN1, FBLN5, PCSK1N, LIMCH1, DPT, POSTN, ANXA5, CCN2, MAOA, FMOD, SSC5D, PCOLCE2, F2RL2, TGM2, FKBP7, COL1A1, SERPING1, PDGFRL, CRTAP, ZEB1, CTSH, PDGFRA, CBX6, COL16A1, NBL1, CDKN1C, ADGRD1, LOXL1, TNFAIP6, LTBP3, C1QTNF1, ITM2C, HSD11B1, COL12A1, CTSK, TWIST2, COLEC12, SCARA5, ECM1, GAS1, AXL, VASN, MCUB, LAMA2, ISLR, SELENOP, ADD3, PMP22, MMP23B, PLPP3, F2R, LAMC1, CPXM1, NREP, CLU, LGALS1, CD63, S100A10, NEGR1, CCDC80, SERPINH1, SFRP2, HSPG2, BIN1, PI15, PODN, TBX3, MFAP2, TIMP1, ZYX, TIMP2, HAPLN1, CDO1, RNASE4, GPX8, MYH10, PMEPA1, TMEM100, GLB1, AGT, PTGIS, SRPX, SGCE, S100A6, SDF4, LMNA, FBLN2, CHPF, ZBTB47, TMEM45A, HSPB6, GDF10, SPON2, ANTXR1, AEBP1, CD99, COL5A2, TCEAL9, CITED1, CST3, HTRA1, COL6A2, ADAMTSL5, CPE, LAPTM4A, ELN, ASPN, OGN, NFIX, TGFBI, CD248, BICC1, CD34, RARRES2, GLT8D2, FSTL1, OLFML2B, TPST1, LTBP4, TNXB, FHL1, PCOLCE, GPR153, ATP6V0D1, PLXDC2, HEYL, EMP1, COL14A1, OSR2, DBN1
Column: pnas.2119759119.sd02.xlsx-Summary-Unnamed_6; pnas.2119759119.sd02.xlsx-Fib-Fibroblast

Genes (154): PIGR, LYZ, CISD1, MIA3, IRF3, GALNT12, S100A13, TMED3, NAGA, SELENOS, GFPT1, ST6GALNAC1, FKBP11, MUC19, DNAJC10, ENTPD6, S100A1, SLC12A2, GALNT4, CDH1, SEC61B, YIPF1, PRDX4, RRBP1, EIF4EBP3, SURF4, FAM3B, MANF, GALNT7, AGR2, CREB3L4, ZBED2, CRISP3, SMIM22, GALE, S100A2, PDIA4, GNE, KRT19, SLC28A3, PDIA6, PRXL2A, CHIA, SMPDL3B, TMEM9, NUCB2, SELENOF, NKX3-1, GJB2, RAC2, GPD1L, GCNT3, CNPY2, SLC39A7, KDELR3, KDELR2, SEL1L3, MTCH1, C4BPB, EHF, TSPAN1, PRSS8, MANSC1, MRPL14, OSTC, LRRC26, GART, TFF2, SERP1, PYCR1, BPIFB2, GALNT6, PDIA3, SLC22A3, CLCA1, FOXA1, HERPUD1, PHGDH, STARD10, FOLR2, B3GALT5, A2M, TCEA3, CKAP4, FCGBP, LPO, SDF2L1, MUC5B, ADH1C, ATOX1, RPN2, PRDX5, ECHS1, ZG16B, CPD, UAP1, GNAS, SPDEF, ERP29, CD55, QSOX1, TFF3, CGREF1, SMIM14, S100A16, SPINT2, P4HB, S100A14, MGAT4B, REXO2, S100A6, MAGED1, GFUS, FAM177B, KRT18, LMAN1L, XBP1, SSR4, NME2, ATP2C2, TM9SF3, TMBIM6, AKR1A1, HDLBP, CHID1, AQP5, AZGP1, SPCS1, RABAC1, ERGIC1, NANS, CDC42EP5, GMDS, HEPACAM2, SCGB3A1, EPCAM, CALR, LMAN1, RIDA, HSP90B1, ACSL5, CAPNS2, CFD, FAM3D, HSPA5, BACE2, POLE4, SSR3, RARRES1, KRT8, PPIB, CREB3L1, SSR2, GOLM1
Column: pnas.2119759119.sd02.xlsx-Summary-Unnamed_7; pnas.2119759119.sd02.xlsx-Muc-Mucous_cell

Genes (283): JDP2, TSC22D2, ASRGL1, ALCAM, RND3, TAGLN2, HTRA1, HNRNPK, ATP1A2, NOC3L, DDX5, LMTK1, CALU, SEMA6D, GFRA3, LAMB1, SPARC, ELOVL5, CD99, GADD45B, HMGB2, RTKN, CCL2, COL4A2, USP53, RFTN2, FXYD6, MPZ, CD200, GAS7, ZNF462, PMP22, HNRNPF, STMN1, CLIC4, AHR, GPATCH8, AHNAK, PGRMC1, NGFR, PCBP4, EIF4G2, EGFL8, CD109, ERBB3, MARCKS, MATN2, PFDN1, OLFML3, QKI, NPC2, FLRT3, COL4A1, DNAJB1, ANXA5, CTNNAL1, SOX4, NID2, ASAP2, TMED10, CLK1, ARHGAP31, LIMCH1, KLF7, CELF2, CAT, ID3, S100A10, DIP2B, RNASE4, SPP1, NRXN1, TUBA1A, FKBP1A, ITGAV, ANXA8, SQLE, EDNRB, PLEKHO1, DNER, CDH19, DNAJA1, GAS2L3, DAG1, CSTB, APOA1, TNFRSF12A, GRIK3, CLSTN1, CD9, HSP90AA1, SERPINE2, XKR4, NCAM1, COL1A1, SRCIN1, SLC44A1, CTSK, GPM6B, APOD, ANTXR2, PLPP1, HSPG2, DST, FOS, EMP3, NAV2, LAMC1, COL12A1, HSPA8, HMGB1, RHOA, DLC1, COL3A1, MAP4, TRPV2, ZEB2, PRKCA, S1PR3, FTL, ANXA2, ITGA1, TNC, NDRG2, ADGRG6, AMIGO2, COL14A1, COL27A1, KCTD12, PCDH17, TACC1, IQGAP2, VIM, GRIK2, WLS, FGF2, RAP1A, L1CAM, TGFBR2, LAPTM4B, FRMD6, LGI4, ENO3, IL34, SQSTM1, SELENOK, AGRN, ADAM23, PDYN, CLU, SLC38A2, IL6ST, TSC22D3, ELOVL6, OLFML2A, NPNT, SLITRK6, CADM4, TTYH1, SERINC1, PDLIM4, ADD3, ETS1, FXYD7, PRNP, RHOC, FBLN2, OGN, HBEGF, AKAP13, CCN1, RNASE1, FEZ1, SKP1, CNN3, DCLK1, RCAN1, GSN, GNG2, SOX10, FADS1, TMEM43, SCN7A, SPTBN1, HNRNPDL, MYADM, CRYAB, SEMA3C, IGSF11, PTGDS, MAL, ANK3, TSPAN15, MCL1, MCAM, SON, RPA3, KLF9, HOOK3, CADM1, SH3PXD2A, EID1, RELN, MFAP4, NUCKS1, LAMA2, TPPP3, SLC2A3, SERPING1, PEA15, UBXN6, LGI1, HBP1, P3H2, DDX17, RXRG, COL16A1, MEGF9, COL1A2, CNP, RASGEF1B, CD44, FGL2, EIF1, SORBS1, NDNF, HSPA5, COL18A1, LIN7A, EPB41L2, DBI, ITGB1, HSPH1, SAV1, EMP1, CMTM5, GFRA1, LMNA, HSPA12A, TMEM176B, NIN, SEMA3B, GFAP, SELENOP, APP, CKB, CBX5, NR4A2, COL15A1, ANXA1, PHLDB1, CD59, FSTL3, SGCE, CCSER2, HNRNPH1, BCL2, CORO1C, CUEDC2, CSRP1, AFAP1L2, TFPI2, COL5A2, DMD, NR2F1, SNCA, PCDH20, LAMA4, PDGFA, S100B, S100A6, SCRG1, UTRN, TIMP2, RBMS1, MAPRE2, PRSS23, PDZRN3, CHL1, ZSWIM6, DPYSL2, COL5A3, LGALS1
Column: pnas.2119759119.sd02.xlsx-Summary-Unnamed_8; pnas.2119759119.sd02.xlsx-Schw-Schwann_cell

Genes (192): ARPC1B, RPS29, BCL2, CD3E, RGS1, KLRK1, IL2RG, CORO1A, LSP1, GIMAP7, PLAC8, TMSB15B, ICAM3, TMSB10, RPS27, HCST, LIMD2, ARHGDIB, CD53, FXYD5, PMAIP1, HCLS1, HSPA8, GMFG, RPS25, WIPF1, SET, FCGR3A, JAML, SRGN, ID2, ARRB2, RBM3, PTPN6, CSTB, NPM1, TRA2B, CAPZA1, CYTIP, ZFP36L2, ATF4, B2M, TMSB4X, CD247, CKS2, TNFAIP3, CD52, REL, SIT1, PSMB8, PTPN1, LAPTM5, RAP1B, GPSM3, ETS1, IL2RB, ELF1, MBNL1, CFL1, UCP2, ISG15, ENO1, PFN1, PCNA, CTSC, IKZF2, SRSF7, ARPC3, CLEC2D, BTG1, RPS21, TCF7, RPS24, IL4R, GPR18, SF3B6, FCER1G, CD37, WAS, JPT1, LTB, LCK, PIK3R1, EPHB6, IKZF3, LAT2, CTSW, PTPN22, SERBP1, DNAJA1, RUNX3, GBP1, GNG2, RHOG, P2RY10, PTPRCAP, HSPA5, LY6E, CCND3, DDX3X, STK17A, RPL37, SAMSN1, RAB27A, NPM3, BIN1, CCL5, HSP90AA1, SAT1, ARHGAP25, ACAP1, ITM2C, TRAF3IP3, RPL38, DOCK10, GPR171, DDX5, CD3G, SLA2, GIMAP6, FKBP1A, LCP2, BZW1, RPLP2, XCL1, RPL22, SRSF3, SNRPD2, HOPX, CST7, CD74, RPL35A, NR4A2, CAMK4, CBLB, PIM1, RPS16, PNRC1, GPX1, ATG5, CRTAM, LCP1, ARPC5, NLRC3, EMP3, S100A4, STK17B, CXCR4, ARHGAP30, TOX, HNRNPF, UBE2D3, ARPC2, RPS19, OSTF1, EVI2A, IFITM1, ARHGAP45, CYRIB, RAC2, RPS15A, COTL1, CD44, SH3BGRL3, CAP1, TXK, TYROBP, EIF3K, CD96, HSP90AB1, MOB3A, RPS11, ACTB, PPP1R18, CREM, NKG7, BCAS2, RHOH, TNFRSF1B, PTPRC, CDC42, JARID2, ACTR3, UBAC2, HNRNPM, ADGRE5, PRF1, RBM39, GIMAP1, ST6GALNAC4, TPM3, STK4
Column: pnas.2119759119.sd02.xlsx-Summary-Unnamed_9; pnas.2119759119.sd02.xlsx-Imm1-Immune_cell_1

Genes (327): LOX, BAG2, BTC, KCNMA1, SH3BGRL, COL4A5, DMD, FSTL3, ZNF503, TSPAN2, PDK1, FIBIN, ZBTB47, CD151, TBX5, RGMB, SHISA3, NDUFB9, MFAP4, NREP, CPED1, PCSK1N, HSPB7, CSRP1, NSMCE1, NEXN, SSPN, DES, CAVIN1, RAP1A, CCSER2, LSAMP, CAPN2, TPM1, TNS1, CAP2, ITGA7, SLC22A3, KANK1, CCDC80, HACD1, RRAS, EHD2, MYL9, ROCK1, RBBP7, BANF1, POSTN, MARVELD1, PDZRN3, CD44, CFL2, TMEM43, C1QL3, DSTN, TAGLN, FILIP1L, EIF4G2, PBX1, C1QTNF2, IDH2, BLTP3B, ATP5IF1, COL4A2, LHFPL6, SYTL2, GAPDH, MTSS2, MRPL33, PDK3, HTRA1, ACTR3, FRY, DMPK, PRUNE2, COL6A2, SEMA3C, DTNA, DST, HOXB2, REXO2, INKA2, TUBB6, CKB, DKK3, IL33R, SACK1D, LAMTOR4, MYL6, PEBP1, FLNC, SDC2, ANXA6, PLEKHO1, CTXN3, KIF5B, KCTD10, ACTN2, CLU, LDHA, ITIH4, RASSF3, TGFB1I1, INPP5A, WDR1, ATP2B4, MSRB3, MYADM, B3GALNT2, FHL2, LAMB2, COL3A1, PFN1, LRRFIP1, BLOC1S1, ADCY7, G0S2, ACTA2, SMARCD3, PALLD, FLNA, SEC31A, FN1, PDLIM3, MAP1B, CSPG4, DCTN6, PPP1R12A, IRAG1, PARVA, SMIM13, PPDPF, GNG10, ADGRE5, SQOR, SYNPO2, ISCU, MGP, COL4A1, PCGF5, SKP1, LMOD1, CSRP2, MAP4, ALDOA, TMEM176A, ATP1A2, PDE5A, PTGES3L, MYH10, TMEM70, PEA15, LPP, ACP6, HRCT1, PPP1R12C, MEIS1, PFN2, S100A11, COL6A3, COL4A6, ARMC10, ATP2A2, RASL12, KCNMB1, PDLIM4, SERTAD4, ENO3, TACC1, SLC8A1, PPP1R14A, COL15A1, MAF1, PTN, PBXIP1, MYH11, LAMC1, EMP3, ASB2, WFS1, FGL2, CST3, BOK, MACF1, JPH2, CHPT1, DZIP1, RSU1, RHOC, RBFOX2, ANTXR2, CRYAB, DDR2, CAVIN3, TGFBI, FAM13B, SAMD4A, ACTG2, OST4, LIMS2, IGFBP2, PLN, CAMK2G, RAMP1, CAPZB, CAP1, ARHGEF25, ILK, SPARCL1, TPM2, RBPMS, HSPB8, PGM5, HSPB6, PDLIM5, FHL1, ENAH, SYNM, NPTN, SORBS1, WFDC1, ITGB1, TNFRSF12A, PPP1CB, PDLIM7, LAMA4, SBSPON, AKAP12, ZYX, ENO1, FMOD, S100A6, PPP1R12B, FBLN5, AQP1, ITGA5, GMPR, NIBAN1, FERMT2, ANO6, CLIC4, HMGN2, SGCD, DENND2B, CTNNA1, WIPF1, MAP7D1, SEM1, FOXF1, MXRA7, UNC45A, GYG1, FMNL2, REEP3, VCL, PTMS, PLCL1, YBX1, FSTL1, MCAM, PYGM, COL5A2, PKIA, FKBP1A, FXYD7, CD81, SH3BGR, NDUFB1, PKM, NDUFA3, TMEM176B, TTLL7, LGALS1, DYNLT1, SORBS2, CITED2, COL1A2, ARHGAP42, SLC25A4, TMSB4X, TENT5B, SH3PXD2A, CKM, FAM178B, SLMAP, SELENOM, CALU, HSPG2, INPP4A, HSPB1, FBXL22, LTA4H, CNN1, COXFA4, MSRB1, SRF, CDC42EP3, CBX6, MYLK, PKIG, GREM1, KLHL42, EMILIN1, ITGA1, TNC, SYNC, CORO1C, SERF2, FILIP1, DUSP3, SMTN, ATP5MF, DHRS3, TUBA1A, TLN1, ACTN1, COL1A1, ACTB, FNDC1, ITGA8, TMEM47, FAM168B, SVIL, CTSK, CALD1, ASPN, NBL1
Column: pnas.2119759119.sd02.xlsx-Summary-Unnamed_10; pnas.2119759119.sd02.xlsx-SM2-Serous_cell

Genes (210): IGFBP2, ARHGDIA, TP63, F2R, SDC1, LAD1, SLC5A6, MCM7, RSRC2, ELOVL6, ANXA2, ILF2, GLIPR1, COL7A1, HNRNPM, CPD, ADI1, H2AZ1, PRDX1, CDK6, RSRP1, MDFI, ARPC2, CYB5A, UPK1B, FOXA1, EPCAM, NASP, KRT4, SCD, PRDX2, PEBP1, ARHGAP25, GJB3, EFEMP1, TXN, GPC3, HMGA1, LMO4, VAV3, PPIA, S100A12, VSNL1, KRT15, EIF5, CTSC, DHRS3, CLCA2, C3, SERPINB5, ENO1, ATP2B1, SLC1A5, GJB2, GLUL, RTN4, KRT19, COL15A1, ABLIM1, ALDH1A1, ATP6V0C, IRX3, GJA1, KRT14, PNRC1, HNRNPA0, TMPRSS4, GAPDH, HOPX, SYNCRIP, MUC5AC, TLE5, AQP3, CDCA4, TRIM29, KRT13, LCN2, MUC13, SULT1E1, MYOF, SLC26A2, CAPNS1, SRSF9, ING2, CAPN1, HSPB1, RAN, SOX2, RGS4, LDHA, ATP5F1B, OSTC, MPZL2, AKR1C8, AKR1C1, KLF5, CD9, S100A11, PTGES, FST, MDK, BZW1, TACSTD2, TUBB, PCNA, PSMA5, ECHDC1, WFDC2, SRSF7, RAB25, CEBPD, SCGB3A2, TMT1A, HNRNPA2B1, YWHAE, EIF6, YBX1, ID1, APIP, ERH, ANP32B, HSD17B2, COX7A1, GPX2, AGR2, CRLF1, TPD52L2, DSP, SERPINB6, KRT6A, ITGB4, F3, ACSL3, COMP, SERTAD3, HNRNPAB, FXYD3, SNRPG, ATP5MC3, AK3, IER3, CFI, KRT8, MTSS1, EMB, PDIA6, KRTCAP3, S100A2, PGAM1, UGT1A6, HMGN1, RANBP1, GADD45G, MACROH2A1, S100A10, KRT5, LGALS3, ATP1A1, PSMA4, F2RL2, BZW2, IFITM3, IER2, HNRNPA3, YWHAZ, DLK2, F2RL1, ELOVL5, SRSF2, EDN1, TKT, ALDOA, PLIN2, S100A9, TUBA1B, MRPS26, CFH, CKS2, TTLL12, H2AX, SRSF3, SRSF6, CTNNB1, CDC26, S100A6, SQOR, ST6GAL1, SET, ATP5F1A, KRT17, CD82, FGFR2, PHLDA2, HCAR2, UPK3BL2, ANXA1, RASSF9, RAP2B, COL17A1, PKM, SFN, CKS1B, NPM3, MET, GADD45A, CTSV, PERP, HACD2, ANXA8, OAT
Column: pnas.2119759119.sd02.xlsx-Summary-Unnamed_11; pnas.2119759119.sd02.xlsx-Bas-Serous_cell

Genes (372): DNAJA1, TNIP1, BASP1, PHACTR1, NKG7, LDHA, PARVG, F13A1, UCP2, CFP, IL1RAP, ZEB2, PLXNC1, B2M, GPR183, PFN1, LAMTOR1, TLR4, RNF13, IRAK2, PRDX1, SPI1, CTSC, MCEMP1, SGK1, CSF3R, PNP, MFSD1, TGM3, SOD2, MSN, IL18BP, PLBD1, IRF5, SLC15A3, VIM, CD53, TSPO, BNIP3L, CD48, GIMAP4, NFAM1, TLR2, SDCBP, COTL1, FOLR1, CCDC88A, CORO1A, CTSH, SRSF5, CXCL8, AHCTF1, ARRB2, APBB1IP, CYSTM1, MYO1F, RGS18, ALOX5AP, ARPC2, CYLD, PRCP, SIRPA, S100A8, CSF1R, TGFBI, CYBA, LY96, RAC1, PIK3R5, PTPN1, CD86, ATP6V0B, FCN1, IFNGR1, RHOA, ACSL4, SNX10, ANXA5, RNF19A, IL2RG, SP3, CYBRD1, RAB7B, KCTD12, LAMTOR5, AMPD3, CYRIB, KMT2E, CD68, SLC11A1, EIF4A1, BAZ1A, DDX5, PHF11, STK4, DDX39A, IFI30, DDA1, REL, GRN, CD99, ALDOA, ARHGAP25, ATP6V1F, UBE2D3, OAZ1, SNN, NFKB2, RHOG, CAPZA1, NLRP3, ADGRE1, SUSD6, PLEK, PIK3AP1, IL1B, CLEC7A, ADGRE5, TGFB1, C5AR1, LYN, PABPC1, TMSB4X, IL10RA, CSF1, TXNRD1, GIMAP6, SLC71A1, SH3BP2, ARL8B, MAFB, RAB8B, CCL4, CYTIP, OSTF1, THEMIS2, CFL1, ARHGAP45, IFITM1, SLC3A2, JAML, BZW1, JPT1, ADA2, TIMP1, IL1R2, RHOH, LAPTM5, LIPA, IFI6, IL1A, LYZ, MXD1, ARPC5, EVI2A, TMSB10, CTSA, RAB7A, S100A12, CYTH1, NPC2, CD44, FCER1G, ATP6V1G1, HCLS1, RAP1A, RNF19B, UBAP1, S100A6, TICAM1, AREG, UGCG, CSF2RB, EVI2B, CCDC82, FCGR3A, DEGS1, TNFAIP3, EFHD2, HMOX1, CCL3L1, CSGALNACT2, IL18, SERPINB1, CD37, ITGB2, PTPRC, CD164, CD14, IRF8, IQGAP1, M6PR, PRR13, VASP, CTSZ, NFKBIA, ACTB, CCL14, ACOD1, MAPK6, FTH1, SLA, ATP6V0E1, PMAIP1, ARPC1B, TIMP2, CXCL2, PPP2CA, HNRNPF, ARG1, HCST, CXCR4, NINJ1, GIMAP1, NCF4, TYROBP, ADORA2A, POU2F2, GNG10, CD163, LAMP2, SH3BGRL, ENO1, PGAM1, ARG2, TREM1, SERPINB10, GPSM3, TIPARP, TXN, RILPL2, SRGN, ITM2C, IL6R, SLC7A11, RNASE6, DNASE2, GABARAP, WAS, STX11, EID3, TALDO1, CD74, PKM, ACTR2, MAPRE1, GMFG, CAPG, CXCL16, EMILIN2, ECM1, FTL, SAT1, OGFRL1, SH3BGRL3, BCL2A1, SLC7A7, CCR1, PILRA, FXYD5, SCPEP1, LCP1, ATP6V1E1, DOCK10, S100A9, RHOC, UPP1, CCL5, GPR84, CD63, B3GNT2, RGS1, NOP10, LASP1, IGSF6, CTSB, EIF1, SAMSN1, ATP6V0C, GNG2, RGS10, CFLAR, TWF2, PTPN6, LSP1, HCK, CSTB, NFE2L2, MTSS1, FERMT3, PLEKHB2, TNFAIP2, MAP3K8, BIRC3, GLRX, GPX1, TMBIM6, LAT2, GRB2, RAC2, AP2S1, LY86, CHMP2A, RGS19, ATP6AP1, GAPDH, TAGLN2, RARA, RBPJ, TNFRSF1B, PSAP, QKI, GIMAP7, MPP1, ELF1, MSR1, S100A11, ARPC3, ATP2B1, FCGRT, SLC46A2, BTG1, ST8SIA4, GNAI2, NCF2, ARHGDIB, EMP3, FGR, RAP2B, ACTR3, TET2, SIGLEC14, ABRACL, GIMAP5, CST3, ANXA1, ZC3H12C, ICAM3, ARPC4, S100A4, AIF1, TFEC, PTPRE, RAB31, CDC42, RETN, CD300C, CD83, SSH1, ARHGAP30, PLAUR, GPR34, RNF149, ATP6V1B2, MAP1LC3B, IFNGR2, CLEC2D, CD52, PGK1, HK3, ATP1B3, TPM3, CTSS, BACH1, CSF2RA, RCAN1, PEA15, SQSTM1, PLIN2, CHI3L1, ETHE1, GLA
Column: pnas.2119759119.sd02.xlsx-Summary-Unnamed_12; pnas.2119759119.sd02.xlsx-Imm2-Immune_cell_2

Genes (300): PCLO, NFASC, VIL1, ESPN, UNC13B, BEX4, SUCNR1, DDA1, S100B, PIP5K1B, CALCB, SOX2, EYA1, SOX1, CDCP1, TRIT1, AGO1, JPH1, NEGR1, CMTM4, CRMP1, INPPL1, TBCA, HEPACAM2, CLDN3, DHX40, KRT18, ELOVL5, BEX1, YAE1, KRT7, RPH3AL, CBFA2T2, NME3, PAK3, MT3, TSLIG3A, CRELD1, APELA, COX5B, STMN3, ST18, ZBTB18, RUNDC3A, NOL4, CELF3, PRDX3, TSPYL1, CRACD, USP11, TMEM144, FAM3C, SYT1, TPD52, CLGN, RHOF, KIF5B, TOX3, POLR2I, NDRG4, PCSK1, TM7SF3, CNKSR3, CCP110, FAM171B, ASCL1, ADCY1, CPLX2, CHCHD4, LCMT1, NYAP2, CACNA1A, CALM1, PLPPR3, BCKDHA, RCBTB2, ARPC2, SLK, MBOAT2, SMDT1, MAPK8IP1, BMX, SYN2, CLU, NKAIN2, NGF, HPS4, CXXC4, TOX, CLDN7, CDK2AP1, MYORG, CUX1, ARHGEF38, TGFA, ARL6IP1, HHIP, DDC, GPR143, NEB, DDX17, SCG5, YWHAH, SCAP, MVP, STMN1, DST, TEAD1, KLHL11, MEGF11, MATCAP2, NUDT14, HES6, TMEM163, RGS7BP, DDIT4L, TMSB15A, KRT8, SKP1, HIGD1A, SHROOM3, ATP8A1, PCSK1N, CYTH2, C2CD4B, CD9, DMPK, SLC35D3, CIRBP, MIEN1, PXDC1, RBFOX1, PDLIM4, NDUFA7, SCOC, DNAJC12, ABCC5, LDOC1, PTGFR, QDPR, CKS2, SST, KRT20, PTPRN2, PSMF1, SRCIN1, MTCH1, CMC2, IVNS1ABP, ETNK1, DEAF1, ATP5F1E, SMS, TANC2, COX7A2, TPBG, PFKP, MAP1B, SLCO3A1, ELAVL3, NDUFB1, ID2, PHB2, RFX3, ANXA4, SERPINI1, POLR3K, TVP23B, H3-3A, PKIB, LIN7B, TNFRSF13B, COX6C, ERP29, ATP5MK, LNPK, JPT1, MLPH, SATB1, PDZRN4, NPTN, FOXA2, PRRG4, TULP4, MDH2, PCMTD2, ACADSB, ENPP1, OAZ1, VMA22, NELL1, BDNF, H2BC5, ZMYND8, SOCS2, STRADB, PPP3CA, MARCKSL1, KIF1A, PRKCSH, GSE1, IGFBP5, PERP, SARAF, KCNK1, SPATA6, RIPK4, SMPD3, STXBP1, NCBP2, DNAJB9, RTN1, ID4, NRXN1, SLC38A11, ALCAM, NDFIP1, CLSTN1, ATP5PB, PROX1, OSBPL8, GRK3, SSX2IP, SLC35F3, BASP1, SGTB, NEURL1, SCN9A, MPHOSPH9, AP1M2, SNAP25, BEX3, PNISR, MEIS2, PEG10, RNASEK, XBP1, FOXA1, PIR, DMRTB1, CDC14A, ATP5PF, SPOCK2, ATP6V1E1, MAST4, TRIM44, HPD, DDX5, IGFBP2, MTURN, DPY19L3, ST8SIA5, PGBD5, KREMEN1, TTC38, CTHRC1, NDUFA6, PRNP, NCALD, CIMAP1B, RHOBTB1, RAB3C, COX6A1, RIPPLY3, MYH14, RAB3A, TUBB2B, ERO1B, SUMO2, LCORL, SIX1, ISL1, PCSK2, TCERG1L, ATP5MG, DSP, BORCS5, CLCA1, TAMALIN, TM7SF2, EPCAM, UPP1, RETREG1, ZMYM2, MAPK8IP2, KIDINS220, GFRA3, ZACN, ITPKB, ADK, DNER, NDUFC2, PCBP4, TCEAL4, SOX4, INSM1, HSPB8, AHI1, ASPSCR1, SLC67A1
Column: pnas.2119759119.sd02.xlsx-Summary-Unnamed_13; pnas.2119759119.sd02.xlsx-PNEC-Pulmonary_neuroedocrine_cell

Genes (74): GFUS, ALDH1A3, CITED4, AZGP1, ST3GAL4, PGLYRP1, WFDC2, EPCAM, OLFM4, CRISP3, PRDX5, A2M, RHOV, RAC2, TAC4, GPT2, PHGDH, BPIFB1, XBP1, SPDEF, CCL28, PAEP, P4HB, AQP3, SERP1, LRRC26, SLC12A2, PRDX4, ETV1, BPIFA1, NDRG2, NUPR1, CLDN10, GGH, TSPAN33, S100A14, CLDN3, HOMER2, OBP2B, CYP4B1, TESC, CEACAM1, CYP1B1, F5, AQP5, FXYD3, SLC5A1, KRT8, SEC11C, MRPS18A, DMBT1, CFD, ATOX1, VMO1, PRSS8, FKBP11, SEC61B, ATP2A3, TFF3, NUCB2, LTF, KRT18, TMEM254, ELAPOR1, EHF, SLCO1A2, KCNN4, SDF2L1, PIGR, SPINT2, SSR4, UGT1A6, S100A1, NANS
Column: pnas.2119759119.sd02.xlsx-Serous-Serous_cell

Genes (337): ANXA5, EFNB2, COL18A1, HEG1, B3GNT3, CAVIN1, UBC, ADGRF5, CXCL2, PECAM1, GPIHBP1, PLS3, BCAM, ITM2B, FAM111A, GRN, TSPAN13, IRF1, CAV2, NPR1, RASAL2, MGLL, HSD3B7, PDLIM4, ISG15, PKN3, ROBO4, ITM2A, PPP3CA, ADAM15, ICAM2, KANK3, MRTFB, IL33, YBX3, EFNA1, TMEM204, BTNL9, TXNIP, CDH5, CYYR1, PALMD, MECOM, RASIP1, NID2, CLEC2B, LAPTM5, ADGRL4, SLC2A3, LFNG, TIMP3, TNFAIP1, ID2, SH3BGRL3, RAB5C, MBNL1, CD36, PHACTR2, CLIC2, EMCN, PTPRM, TAP2, CTSB, TRA2B, THBD, SGK1, RPS28, SOX18, HSPA6, SERBP1, PTPRB, NPDC1, LMNA, ESAM, PEA15, TPM3, MTUS1, WWTR1, SYNE2, PNRC2, CFL1, TACC1, GNG11, TNFRSF1A, VSIR, EMP2, CYSLTR2, TAGLN2, IFITM3, TGFBR2, FHIP1B, STX12, VIM, ARPC5L, IFI6, CD151, FRYL, KLF7, MEF2C, ITGA6, PSMA6, PLK2, FMO1, TSC22D3, ARHGAP29, S100A16, MEOX1, RGCC, TSC22D1, LUZP1, CD74, ARHGEF3, PRKCH, SH3BP5, RAPGEF3, ADGRG1, IGFBP7, B2M, IPO11, SPTBN1, HDAC7, SERINC3, SH2D3C, PDLIM1, TNFSF10, H2AZ1, FLT1, APOLD1, TPST2, TMEM88, CLEC3B, PLPP1, STOM, INSR, EHD2, SASH1, PALM2AKAP2, ID1, PPP1R15A, FCGRT, RGS2, CD40, SPARCL1, TWF2, ENTPD1, TCF4, GSDMD, APLNR, SLC44A2, PTMA, RAMP2, UBB, SDCBP, LMCD1, SPRY1, PGM2, TM4SF1, CLDND1, GADD45A, SYPL1, PCDH17, GNAI2, CASTOR1, SELENOP, ENG, VEGFC, MYH9, LRRFIP1, COL15A1, TEK, SRGN, ACKR1, F2R, MYLIP, RSRC2, RASA4B, CALCRL, ARAP3, PRSS23, MSN, EDN1, FAM167B, PLEKHO1, ARL15, NTAN1, PLAT, GASK1B, MFNG, ICAM1, RHOB, A4GALT, RHOC, COL4A2, UTRN, ABLIM1, TJP1, NHERF2, IFNGR1, LXN, ARHGDIA, MYADM, EGFL7, ADAM10, WFDC1, CD59, RASSF1, ITIH5, GLO1, AQP1, NAA38, CD93, ERG, TMSB4X, TMSB10, JCAD, CTSK, SMAGP, PODXL, GGTA1, LIMS2, ABCB1, MTX1, DNAJB4, SNX3, TSNAX, VASP, RHOA, FLI1, FABP5, IL3RA, EMP1, ELMO1, PRCP, CLEC1A, ETS1, SEC62, TSPO, GAS6, PLVAP, DDIT4, S100A10, RFLNB, TSPAN6, PSAP, SERPINH1, DUSP1, RAP1B, HSPG2, PTMS, CCDC85B, ZFP36L2, ID3, CLIC4, ECSCR, NRP1, CASP7, PXDN, LAPTM4A, KLF4, ETS2, CLDN5, ECE1, PLXND1, LITAF, FSCN1, MMRN2, TCN2, CCL24, DOCK9, IFITM1, FAM110D, NFE2L1, CRIP2, COL4A1, GABARAPL1, MMP28, LDB2, QKI, OSTF1, KLF2, JAM2, CAV1, CD34, ASS1, TIE1, SNTB2, CKS2, RALB, SLC16A14, SERTAD1, MGST3, HYAL2, IGF2, S1PR1, ITGA5, PSMB8, MYCT1, GNG5, LPAR6, LGMN, RAB11A, ABLIM3, KITLG, LEPROT, PDE2A, SHROOM4, FXYD6, FKBP1A, VWF, NCK1, HEY1, CLIC5, STX11, KDR, CD320, DNAJA1, MGAT1, FXYD5, EIF4A1, CDH13, LRG1, APOA1, CLEC14A, ZFP36, CLEC2D, OAS1, VAMP5, HSPA8, CAVIN2, SCARB1, TSPAN12, ELK3, AHNAK, NCOA7, CD99, GALNT15, RUNX1T1
Column: pnas.2119759119.sd02.xlsx-Endo-Endothelial_cells

Genes (120): CALCB, ADIRF, SCG5, PIGR, GOLM1, FN1, DCN, FOLR1, GPX2, PTGDS, MPZ, ZACN, SERPINB6, C3, GNG11, DMBT1, DHRS3, AGR2, CRISP3, MYLK, CORO1A, CCL5, AQP1, FXYD7, SRGN, CALD1, ANXA8, TSPAN1, FABP4, MUC19, PLVAP, COL1A2, CCL2, COL1A1, MUC5B, SEMA5A, RAMP2, BPIFB1, CD52, NKG7, VIM, KRT15, CLCA1, APOA1, OBP2B, TYROBP, FAM167B, FCER1G, ARG1, CXCL8, KRT17, CLDN5, CXCR4, PGLYRP1, TPM2, BPIFB2, PECAM1, RGS5, SCRG1, SST, CBR1, TUBB2B, ACTA2, SERPING1, CCL19, ELN, MFAP5, PMP22, CD74, DES, ITM2A, TAGLN, LUM, CRYAB, COL3A1, TPM1, LYZ, TFF2, LCN2, LGALS3, FBLN1, MYL9, AQP3, VMO1, MYH11, EGFL8, CNN1, KRT13, FABP5, KRT14, ACTG2, SLC35D3, KRT5, LGALS1, S100A6, KRT20, RGS1, FCGBP, FGL2, DLK2, BPIFA1, AQP5, PCP4, TGM3, HIGD1B, COL6A2, SLPI, ITGA7, FHL1, CCL4, TFF3, ASCL1, ADCY1, CGREF1, CTSW, XCL1, S100A2, FLNA, ITIH4, SCN7A
Column: pnas.2119759119.sd02.xlsx-Top_10_markers-Unnamed_2

Genes (24): DNAJB1, RPL13, FTH1, ZG16B, MRPL57, CFTR, CHI3L2, SLC25A3, RPS2, OBP2B, SCGB3A2, ZFP36, CLDN4, FOS, CST3, TRAPPC5, LTF, UBB, JUN, SCGB1A1, OLFM4, PHLDA2, HSPA6, SPINT2
Column: pnas.2119759119.sd03.xlsx-Ser_WTvsCF-Serous_cell_WT_vs_CF

Genes (122): ZFP36, KRT17, RSRP1, RCN2, MYL9, NREP, GAS6, RANBP1, PTOV1, NDUFS6, CTSD, BHLHE40, ITM2C, CDKN1C, MCRIP1, ITM2B, ID4, KHDRBS1, UBE2D2, BTG1, HSPB1, RBPMS, LGALS1, GADD45G, SSPN, SCAND1, ECHS1, IER2, SDF4, UBE2I, SNF8, POSTN, LMNA, TRAPPC5, CTSF, RBM3, RTN4, WDR1, CHI3L2, NOL7, CIRBP, TACSTD2, MYLIP, MDK, PNRC1, RPS2, SLC25A3, FTH1, NUDT14, NDFIP1, TSC22D1, MAP1LC3A, MAFF, MFF, ATF3, P4HB, LAMP1, HNRNPA0, KRT19, C1QBP, CD81, IGFBP7, MTDH, CITED4, HSPA8, PI15, CEBPB, PTMS, RCN1, FHL3, WNT5B, ARF6, CITED2, NOP53, IGFBP5, BCAM, TRPV2, LTF, FABP7, NUPR1, SOX2, PGLS, TMEM98, TSPAN33, COL9A2, ACTN1, JUN, APOD, FBLN2, KIF5B, MRPL57, EIF5, CST3, DEK, SPINT2, IGFBP2, TPM4, LSM2, CCNI, YBX1, ZYX, VIM, OSR1, CCN1, LMO4, SIVA1, CEBPD, GFRA1, FLNA, COL18A1, COL17A1, ARPC2, DLK2, WIF1, PDIA3, JUNB, RPL13, SERPINH1, HMGN1, POLE4, TSPAN3, GNB2
Column: pnas.2119759119.sd03.xlsx-Myoep_WTvsCF-Myoepithelial_cell_WT_vs_CF

Genes (11): CLDN10, FKBP11, OBP2B, PIGR, AQP5, A2M, BPIFA1, BPIFB1, DMBT1, TFF3, ZG16B
Column: pnas.2119759119.sd05.xlsx-Summary-Sub_serous_cell_signature

Genes (27): UBC, IFRD1, TPM4, JUND, TRIB1, INSIG1, SOX4, RNF19B, ACTG1, C2CD4B, CCN1, F3, PAEP, TIPARP, NFIL3, CEBPD, ERRFI1, PRNP, CYP1B1, ZFP36L1, MAFF, NRIP1, PDK4, ARID5B, KLF6, KLF5, ATF3
Column: pnas.2119759119.sd05.xlsx-Summary-Unnamed_1

Genes (50): RRM2, PTTG1, TUBA1B, ATP5MC3, PTMA, SNRPF, SMC2, HNRNPA1, JPT1, H2AZ1, HMGN2, HMGB2, HMGN1, RANBP1, SNRPD1, SMC4, TMSB10, TOP2A, RAN, CDC20, PPIA, SRSF3, HNRNPA2B1, CDKN3, UBE2C, DUT, MCM7, CKS2, PCNA, SNRPG, NUCKS1, BIRC5, PTMS, CCNB1, PCLAF, HMGN5, HMGB1, SIVA1, TUBB4B, SPC24, MAD2L1, NUSAP1, PLP2, TUBB, LSM5, HINT1, STMN1, RPA3, ERH, TK1
Column: pnas.2119759119.sd05.xlsx-Summary-Unnamed_2

Genes (93): RNASE4, PABPC1, PGLYRP1, TSPAN33, PERP, JUNB, ALDH1A3, RHOB, SLPI, JUN, CTNNB1, C3, S100A6, TMT1A, FOS, SLC16A11, ARID5B, CXCL2, MAML2, FOSB, SGMS2, CEBPB, ANXA1, CD9, CCN2, GSN, KRT7, GNG5, TXNIP, MAFF, DUSP1, TNFRSF12A, DSTN, S100A10, S100A2, SCGN, KRT19, LGALS3, EMP1, KRT23, CALM2, LCN2, BTG2, RNF130, TACSTD2, CIRBP, THBS1, ATF3, WFDC2, ELF3, TAGLN, SOX4, RND3, EZR, LMNA, PEBP1, CFI, ADIRF, TIMP3, KLF6, DDX5, CLU, PNRC1, FMO2, S100A11, IFRD1, CCSER2, AHNAK, ZFP36L1, CEBPD, PAEP, SERTAD1, ERRFI1, NFIB, F3, MSLN, BTG1, ALDOA, SCGB3A1, TPM1, MUC5AC, UBC, DDAH2, UBB, SAT1, CCN1, ANXA2, CXADR, CNN3, MCL1, PPP1R15A, KLF5, CLDN4
Column: pnas.2119759119.sd05.xlsx-Summary-Unnamed_3

Genes (168): HNRNPA1, CCNB1, TNFRSF12A, ERH, S100A6, MAML2, ATP5MC3, JUN, KRT19, PRNP, MSLN, SNRPG, FMO2, CYP1B1, CLU, PCLAF, PTMS, MAFF, TUBB, DDX5, MUC5AC, LMNA, AQP5, PTMA, HMGN5, KLF6, TSPAN33, CTNNB1, RPA3, TOP2A, FOSB, RNF19B, IFRD1, CXADR, PABPC1, LGALS3, ALDOA, C3, SNRPD1, RNF130, HMGN2, CDKN3, THBS1, FOS, CEBPD, CNN3, RANBP1, NFIB, LCN2, ELF3, JUND, ATF3, DUT, JUNB, NUSAP1, S100A2, SPC24, LSM5, DDAH2, DSTN, CCN1, HMGB2, RRM2, S100A11, PDK4, PAEP, EMP1, RNASE4, SIVA1, TAGLN, SERTAD1, UBE2K, AHNAK, TIMP3, ADIRF, TMSB10, CIRBP, PLP2, PPIA, TFF3, CDC20, KLF5, ACTG1, DUSP1, ZFP36L1, ANXA2, HNRNPA2B1, TIPARP, PNRC1, PPP1R15A, ARID5B, NFIL3, CLDN4, KRT7, ZG16B, BPIFA1, MAD2L1, CD9, F3, TRIB1, A2M, PEBP1, RND3, STMN1, PCNA, GNG5, SLPI, HMGN1, SLC16A11, SGMS2, MCL1, ALDH1A3, PGLYRP1, PTTG1, NUCKS1, TUBA1B, PERP, INSIG1, EZR, SRSF3, CXCL2, PIGR, BPIFB1, WFDC2, DMBT1, HMGB1, SMC2, SMC4, TXNIP, TUBB4B, C2CD4B, S100A10, SCGB3A1, SAT1, CKS2, SNRPF, MCM7, RHOB, CALM2, UBC, TPM1, ERRFI1, OBP2B, ANXA1, SCGN, NRIP1, TPM4, UBE2C, CFI, GSN, RAN, TMT1A, UBB, HINT1, H2AZ1, KRT23, CCSER2, TACSTD2, BTG2, TK1, SOX4, BIRC5, FKBP11, CLDN10, CCN2, JPT1, BTG1, CEBPB
Column: pnas.2119759119.sd05.xlsx-full_data-gene_name

Genes (147): AMOTL2, CCN1, PDK4, SERTAD1, BTG2, IRS2, ATF3, MSLN, TGIF1, TPT1, MCL1, JUN, MAFF, LCN2, HSP90AB1, SCGN, CHIC2, TFF3, PABPC1, MUC5AC, DDX5, TMSB10, PERP, KRT23, MARCKSL1, GSN, FAM177A1, IFRD1, RNF130, CIRBP, NFIL3, ANXA1, BTG1, CLDN10, PAM, ARRDC3, CFL1, DDAH2, TIPARP, BPIFA1, LMNA, S100A10, SLPI, KLF5, ANXA2, RND3, EZR, KRT19, TM4SF1, THBS1, CLU, HNRNPA0, FKBP11, SAT1, LGALS3, TPM4, GNG5, CCNI, CFI, TNFRSF12A, ELF3, CTNNB1, AHNAK, EIF4A2, S100A6, TAGLN, CNN3, DMBT1, PIGR, CD9, NFIB, S100A2, ALDH1A3, AQP5, KRT7, SCGB3A1, OLFM4, SGMS2, UBC, OBP2B, KLF6, F3, PTMA, PNRC1, PHLDA2, RHOB, CXCL2, ARF6, BPIFB1, CALM2, EIF1, SOX4, PEBP1, CTSV, SEC11C, ALDOA, TPM1, ADIRF, ATP2A3, DSTN, ACTG1, FMO2, ARID5B, CXADR, PGLYRP1, EMP1, JMJD1C, CCSER2, WFDC2, JUND, MAML2, ZFP36L1, C3, TACSTD2, CEBPD, ETV1, CLDN4, ERRFI1, NACA, ETS2, A2M, GABRP, UBB, ZG16B, CEBPB, CYP1B1, S100A11, HNRNPF, FTL, CCN2, PRNP, ACTB, RNASE4, TAC4, PPP1R15A, TSTD1, CYCS, HNRNPDL, FOSB, JUNB, PAEP, TIMP3, TSPAN33, TMT1A, NRIP1, SLC16A11, S100A14
Column: pnas.2119759119.sd06.xlsx-Ductal_vs_acinar_serous_cells-Ductal_vs_acinar_serous_signature

Genes (224): IPO4, HBB, IL17B, FBXO24, SLC6A8, SAT1, SCGB1D1, CCT7, IRF3, ARPC5L, ACAA2, AQP5, STYXL1, MEX3C, MAT2A, JAML, ERMARD, LRCH4, ULBP1, RPN1, EIF1B, CHGA, LOX, UPK1B, FUNDC2, ZBTB2, STAT3, RAP2B, LIN7C, FOS, UBE2D3, ANXA4, IL13RA1, HYPK, HSP90AA1, TMEM86B, FBXO32, ARL3, TSGA10, RNASE4, SYF2, SEC62, NUCKS1, NEDD4, TPI1, CACNB4, PPP6R1, NAGA, SCP2, TESC, SLC30A5, TIMCC, ADAM10, U2AF1L4, CRABP2, UBXN2A, SST, TMED7, CEP85, ZBTB20, SDHD, FTO, GPD1, NOP53, IGSF22, KCTD14, CCER2, CLDN5, USP53, RPAIN, BLOC1S5, SOX2, DECR2, AGPAT2, CDH13, FADS1, SLCO4A1, GPX2, KLF9, RAB11A, SCNN1A, METRN, VNN1, IL10RB, FBN1, CLIC5, GRB2, LCLAT1, ABCF3, HMGCR, IGF2R, VCP, ALAS1, HABP4, HOXA5, GINM1, MPZL2, IFITM3, ARPC3, FKBP14, SLC9A1, CCDC68, TOR1A, ACADM, FLVCR1, F5, RASSF1, ZFP36L2, CAPZA1, IPO5, IDO1, HSBP1, FGFR1, UFL1, PDIA6, LSM14A, SBDS, CEBPB, WDR35, RTCB, SLC16A7, SDHB, FAM184B, GGA3, ERO1A, SDC2, SAXO2, HES1, DCTN6, METAP2, CDCP1, PDIA3, RND3, S100A12, SELENOH, ITM2C, ATP6V1A, PEAR1, SEPTIN10, ADSS2, ADSL, ZDHHC1, TAPBP, PCYT1A, GUSB, KLHL13, NDN, NUCB2, APOA1, PDLIM1, TXNIP, CXCR4, TXNDC16, PRR29, CWC25, ZBBX, RNF183, ACACB, SLCO4C1, C2CD2, KLF5, TMED2, ZFYVE27, NUDT1, SUMO1, RNF187, SAP25, TOLLIP, GATM, HSDL2, B4GALT7, INPPL1, PCNA, ZKSCAN1, SELENOS, PDE6C, TNFAIP3, SCN7A, SPAG17, SLC16A11, H3-3A, CLDN3, VTI1B, COL3A1, UBE2J1, MDH1, IVD, GLA, HCAR1, SEC22A, AQP3, GTF2F2, CASP3, SRSF6, THOC6, LAMA5, TPPP3, KCNK3, MRPL14, HSPB1, PARK7, SIGIRR, HSPD1, CCL19, HPS5, GNAQ, SNRPA, CASP1, SRSF9, IFT54, KLF13, EFNB2, EXOSC7, FGFR2, TYW2, TAB2, HPGD, PMF1, DPAGT1, DCDC2B, SERPINB5, TFRC, ARPC5, FHL5
Column: pnas.2119759119.sd01.xlsx-Sscrofa11_1_refseq_edited_genes-Edit_Sscrofa11_1_refseq_gtf

Genes (14): MUC16, KRT13, EFCAB10, ANKRD45, H2AX, COX20, KRT17, CYP1B1, CYP4B1, MSLN, ZSCAN21, KRT14, FYB2, SLC9C2
Column: pnas.2119759119.sd01.xlsx-Sscrofa11_1_refseq_edited_genes-Unnamed_2

Genes (25): ACTA2, LTF, KRT5, LYZ, TMEM212, KRT14, SCNN1B, MUC5AC, WFDC2, PCP4, LCN2, OBP2B, ANO1, MUC19, AQP3, FOXJ1, S100A9, MUC5B, AQP5, SLC4A7, KRT4, SCGB3A1, BPIFB2, DMBT1, CFTR
Column: pnas.2119759119.sd08.xlsx-smFISH_probes-Pig_Gene

Genes (16): OBP2B, MUC5B, AQP5, BPIFA1, LTF, RPS2, DNAJB1, EPCAM, BPIFB2, ZG16B, SLC25A3, CFTR, HSPA6, RPL13, DMBT1, MUC19
Column: pnas.2119759119.sd08.xlsx-qPCR_primers-Gene_name

Paper: PMC8794846 (part 2 of 2)
